Paper: PMC10900714
Source: Rummagene, which extracts columns of genes from supplementary tables. Genes are given as human symbols even where the study used another organism, and not in the table's order.

Column: 12929_2024_1015_MOESM1_ESM.pdf-0-Log2_FPKM
Genes (13): ATF2, CEBPZ, ELF1, EZH2, HDAC1, JUN, MYC, NFYA, RFX5, RNF2, STAT5A, TBP, USF2

Column: 12929_2024_1015_MOESM1_ESM.pdf-0-Is_intergenic
Genes (13): CBX3, CHD1, EP300, FOSL2, IKZF1, KDM1A, NCOR1, NFYB, RXRA, SAP30, SUPT20H, TEAD4, ZC3H11A

Column: 12929_2024_1015_MOESM1_ESM.pdf-0-Is_antisense
Genes (14): ARID3A, CEBPB, CHD7, ESRRA, FOXA1, IRF1, KDM5A, NFIC, NR2F2, SETDB1, SIN3A, SUZ12, THAP1, ZKSCAN1

Column: 12929_2024_1015_MOESM1_ESM.pdf-0-TSS_PC
Genes (14): ATF3, CHD2, CTBP2, FOS, GATA1, JUND, MAX, NR2C2, NR3C1, SIX5, SMARCA4, TAL1, UBTF, ZMIZ1

Column: 12929_2024_1015_MOESM1_ESM.pdf-0-Locus-locus
Genes (14): BACH1, CREB1, CTCFL, FOSL1, GATA2, KDM5B, MEF2A, NRF1, PHF8, SMARCB1, SP1, TBL1XR1, YY1, ZNF143

Column: 12929_2024_1015_MOESM1_ESM.pdf-0-Locus_is
Genes (14): BCLAF1, CTCF, CUX1, FOXM1, GATA3, MAFF, MXI1, PML, POLR2A, SMARCC2, SPI1, TCF12, ZBTB33, ZNF217

Column: 12929_2024_1015_MOESM1_ESM.pdf-0-Locus_is_1
Genes (14): BHLHE40, E2F1, E2F4, GABPA, HDAC2, MAFK, MYBL2, POU5F1, RAD21, SMC3, SREBF2, TCF7L2, ZBTB7A, ZNF263

Column: 12929_2024_1015_MOESM1_ESM.pdf-0-Near_cancer
Genes (14): BRCA1, E2F6, ELK1, GTF2F1, HDAC6, MAZ, NANOG, RBBP5, RCOR1, SREBF1, TAF1, TRIM28, ZNF274, ZNF384

Column: 12929_2024_1015_MOESM1_ESM.pdf-0-Near_fantom
Genes (14): ATF1, CBX8, EGR1, ETS1, HCFC1, HSF1, MTA3, NFE2, RELA, REST, SRF, TAF7, USF1, ZZZ3
